Gene lists read by software from the paper's tables and supplementary files (Rummagene). Names were converted to human gene symbols, whatever the organism studied; row order is not kept.

Genes (788): ABCB1, ABCF1, ABHD2, ABHD6, ACAP3, ACSL3, ACTB, ACTG1, ACVR1C, ADAM10, ADARB2, ADGRV1, ADH5, ADIPOR2, AFDN, AGAP1, AGTPBP1, AK5, AKAP13, AKT2, ALCAM, ALDOA, AMZ1, ANKIB1, ANKRD12, ANKRD44, ANO4, ANP32A, APBB2, APC, APLP1, APPL2, ARAP2, ARHGAP17, ARHGAP21, ARHGAP22, ARHGAP29, ARHGAP5, ARL17B, ARL4C, ARL8A, ARPP19, ARPP21, ASIC2, ASTN2, ATAD2B, ATG4C, ATM, ATN1, ATOX1, ATP1B1, ATP1B2, ATP6AP1, ATP8A1, ATP8B4, ATRNL1, B2M, B3GAT1, B4GALNT4, BAALC, BAZ2B, BBS9, BBX, BCAN, BICC1, BIN1, BMP2K, BMPR1A, BOD1L1, BPTF, BRD10, BRD2, BRD9, BRINP3, BSG, BTBD7, C12orf57, C12orf76, C19orf53, C1GALT1, C6orf62, C8orf34, CA10, CACNA2D1, CACNB2, CADM1, CADPS2, CALD1, CALN1, CAMK2G, CAMK2N1, CANX, CAPZB, CARMIL1, CASK, CAST, CBLN2, CCK, CCN2, CCNY, CDH10, CDH12, CDH13, CDH4, CDH9, CDK19, CELF2, CEMIP, CEP128, CEP164, CEP350, CEP85L, CEP97, CFL1, CHKA, CHN1, CHRM3, CHST11, CIRBP, CKB, CLIP2, CLU, CMTM6, CMYA5, CNOT2, CNR1, CNTN4, CNTN5, CNTNAP2, CNTNAP3B, CNTNAP5, COL11A1, COL25A1, CPD, CPE, CPEB2, CPSF7, CREM, CRIM1, CSGALNACT1, CSMD1, CSMD3, CTNNA1, CTNNA2, CTNNA3, CUX1, CWF19L2, CXXC1, CXXC4, CXXC5, CYFIP1, CYP7B1, DAB1, DCC, DDX3X, DDX5, DENND5A, DGCR6, DGKB, DGKG, DIAPH2, DIP2B, DISP3, DLC1, DLG1, DLGAP1, DMAP1, DNAJB1, DNAJB2, DNAJC6, DNER, DNM3, DOCK4, DOCK9, DOK5, DOT1L, DPP10, DPP6, DPYD, DSCAM, DSCAML1, DSE, DSEL, DTNA, DYNC1LI2, EDF1, EDIL3, EEA1, EEF2, EGR1, EIF1, ELL2, ELMO1, ELOVL5, ELOVL7, ELP3, EML4, ENAH, ENC1, ENO1, ENOX2, EPB41L2, EPHA6, EPS15, ERBB4, ETV5, FAAH, FAM13C, FAM171B, FAT3, FAU, FBXW5, FGF12, FGF14, FGGY, FLT1, FMNL2, FOS, FOXN2, FOXO3, FOXP2, FRMD4A, FRMD5, FSTL5, FTL, FUS, FUT8, FUT9, FYN, GAB1, GAB2, GABARAPL2, GABBR1, GABRA2, GABRB1, GABRG1, GAK, GALNT13, GALNTL6, GANAB, GAREM1, GARRE1, GATD1, GHR, GNA12, GNAI1, GNAO1, GNAS, GNG7, GPC5, GPC6, GPCPD1, GPM6A, GPM6B, GPS2, GREB1L, GRIA4, GRID1, GRID2, GRIK1, GRIK2, GRIK3, GRIK4, GRIN3A, GRM3, GRM7, H3-3B, HDAC9, HIP1, HMGN2, HMGN3, HNRNPA2B1, HNRNPA3, HNRNPH3, HNRNPK, HNRNPL, HNRNPM, HNRNPU, HP1BP3, HPCAL1, HPSE2, HS3ST4, HS6ST3, HSD17B12, HSP90AA1, HSP90B1, HSPA1A, HSPA1B, HSPA8, HSPB1, HSPH1, ID2, IFNAR2, IFT88, IGF2R, IGFBP5, IGSF11, IL1RAPL1, IL1RAPL2, INPP1, INSYN2B, INTS6, INTU, INVS, IQCJ-SCHIP1, IQCK, IRF2BPL, IRS2, ITM2B, ITM2C, ITPKC, ITPR2, IWS1, JAM3, JARID2, JUNB, JUND, KANSL1L, KAZN, KCNAB1, KCNC2, KCND2, KCNIP4, KCNQ5, KCTD20, KCTD8, KDM6A, KHDRBS3, KIAA1217, KIF13A, KIF26B, KIF5B, KIRREL3, KLHL1, KLHL20, KLHL24, KLHL4, KMT2C, LAMP2, LAMP5, LAMTOR5, LANCL1, LCORL, LDLRAD4, LGALS1, LGI1, LGI4, LHFPL6, LIMS1, LIMS2, LINGO2, LIPA, LMO3, LPGAT1, LPP, LRP1B, LRRC4C, LRRK2, LRRTM4, LSAMP, LSM14A, LSM7, LUZP2, MAN1A1, MAN2A1, MAP3K5, MAP4, MAP4K4, MAP4K5, MAP7, MAPK4, MAPK8IP1, MARCHF1, MBNL1, MBNL2, MCM3AP, MDGA2, MDM4, MEF2A, MEF2C, MEGF11, MEIS2, MFAP3L, MGAT4C, MGAT5, MINK1, MKNK1, MLEC, MMP16, MOB3B, MSI2, MSN, MT3, MTMR3, MYO16, MYO18A, MYO1D, MYO6, MYO9B, NACA, NAPEPLD, NAV1, NAV2, NCAM2, NCOA7, NCOR2, NEBL, NECAB1, NECTIN3, NELL1, NEO1, NFIA, NFIB, NFIX, NFKB1, NKAIN2, NKTR, NLGN1, NLGN4X, NLGN4Y, NOVA1, NPAS3, NPTXR, NR3C2, NRF1, NRG1, NRG3, NRGN, NRP1, NRXN1, NRXN3, NSMCE2, NSMF, NTM, NTNG1, NTNG2, NUP214, OGFRL1, OOEP, OPCML, OPHN1, OS9, P2RX4, PABPN1, PAM, PAN3, PBRM1, PCBP2, PCDH11Y, PCDH15, PCDH17, PCDH7, PCGF5, PDE1A, PDE1C, PDE3B, PDE4B, PDE7B, PDGFD, PDIA3, PDZD2, PDZRN4, PEAK1, PEBP1, PEX5L, PFDN5, PHACTR1, PHACTR3, PHC2, PHF6, PHIP, PHLPP1, PHYHIPL, PIGN, PIGU, PIM3, PIP4K2A, PITPNC1, PKP4, PLA2G4C, PLCB4, PLCH1, PLCL1, PLP1, PLXDC2, PNPLA7, POGZ, POLR2L, POU6F2, PPARGC1A, PPDPF, PPIA, PPP2R2A, PPP2R2B, PPP2R5A, PPP4R3B, PPP6R3, PREX1, PRKCA, PRKCSH, PRKD1, PRKG1, PRNP, PRP4K, PRUNE2, PSAP, PSD3, PTBP1, PTBP2, PTCHD4, PTGDS, PTGES3, PTMA, PTPN13, PTPRE, PTPRG, PTPRK, PTPRM, PTPRT, QKI, RAD51B, RALGAPA2, RALY, RALYL, RANBP17, RAPGEF1, RASGRF2, RBBP6, RBFOX1, RBMS3, RBMX, RBPJ, RCAN1, REPS1, RERGL, RFX3, RGS12, RGS6, RHPN1, RIN2, RNF130, RNF144A, RNF170, ROBO1, ROBO2, RORA, RORB, RPL10, RPL11, RPL12, RPL13, RPL13A, RPL19, RPL23, RPL23A, RPL24, RPL27A, RPL28, RPL29, RPL31, RPL32, RPL35, RPL36, RPL37, RPL37A, RPL38, RPL8, RPLP1, RPLP2, RPS11, RPS15, RPS16, RPS17, RPS18, RPS19, RPS20, RPS24, RPS25, RPS27A, RPS3, RPS4X, RPS6, RPS6KA2, RPS6KB2, RPS8, RPS9, RPSA, RRAD, RYBP, RYR3, SAMD4A, SCAF11, SCD5, SCGB2B2, SCLT1, SCN1A, SCNN1D, SDC3, SDCBP, SDCCAG8, SDK1, SEC61A1, SEL1L, SELENOW, SEMA3C, SEMA6D, SEPTIN7, SERPINE2, SETX, SEZ6L, SF3B1, SFPQ, SGCD, SGCZ, SGK1, SGMS1, SH3BGRL, SH3D19, SH3GL3, SHC2, SHISA6, SHTN1, SIPA1L3, SLAIN1, SLC17A7, SLC1A2, SLC1A3, SLC20A2, SLC22A15, SLC24A2, SLC27A1, SLC35F1, SLC38A9, SLC39A11, SLC44A1, SLC4A4, SLC4A7, SLC7A5, SLC8A1, SLIT2, SMAD2, SMC1A, SMURF1, SNRNP70, SNTG1, SON, SORBS1, SORCS3, SORL1, SOX5, SPARC, SPARCL1, SPEN, SPOCK1, SPOCK2, SPOCK3, SPRED1, SQSTM1, SREBF2, SRGAP1, SRGAP2, SRP14, SRRM1, SRRM2, SRSF2, ST13, ST18, ST6GAL1, STAG1, STAMBP, STARD13, STARD3, STAT3, STMN1, STMN4, STRN, STXBP4, STXBP6, SUMF1, SUN2, SV2C, SYNDIG1, SYNJ2, SYNPR, SYT1, SYT11, SZT2, TAFA1, TAFA2, TANK, TAOK3, TBC1D22A, TBC1D4, TCEAL4, TDRD3, TENM1, TENM2, TENM3, TESK2, THOC2, TIAM1, TIMM23B, TM7SF2, TMBIM6, TMED10, TMEM132A, TMEM132C, TMEM151A, TMEM163, TMEM259, TMSB10, TMSB4X, TMTC2, TNIK, TNK2, TNR, TNRC18, TOB2, TOX, TPM2, TPPP, TPT1, TRIM2, TRIM24, TRPS1, TSC2, TSC22D2, TSHZ2, TSPAN7, TTC28, TTLL7, TTYH3, TUBA1A, TUBA1B, TUBB2A, TUBB4A, TUT7, UBC, UBL3, UBL5, UNC13C, UNC5C, UNC5D, UPF2, UPF3B, USP40, USP47, UTY, VGF, VSTM2B, WASHC1, WDFY2, WDR41, WSCD1, WWP1, XKR4, XYLT1, YPEL2, YTHDC1, YWHAE, YWHAQ, ZBTB17, ZEB1, ZEB2, ZFAND5, ZFP36L1, ZFPM2, ZFYVE19, ZHX3, ZMAT3, ZMIZ1, ZNF208, ZNF277, ZNF280D, ZNF316, ZNF326, ZNF33A, ZNF365, ZNF428, ZNF521, ZNF577, ZNF804A, ZNF804B, ZNF83, ZNRF2, ZSWIM6, ZSWIM8, ZZZ3
Column: Table_3.XLSX-Neu-mat-Symbol

Genes (86): ACTB, AK5, ALDOA, ARL8A, ATP2B4, BAZ2B, BPTF, BSG, CADM4, CALR, CAPZB, CCK, CDH13, CFL1, CHRM3, CIRBP, CKB, CLIP2, CREM, DLG1, EIF1, FGF12, FTL, GABARAPL2, GABBR1, GNAO1, GPM6A, GRIK2, H3-3B, HNRNPA3, HPCAL1, HSD17B12, HSP90AA1, ITM2C, LRP1B, MARCKS, MARCKSL1, MEF2C, NKAIN2, NRGN, NTM, PAM, PEBP1, PLCL1, PPIA, PPP6R3, PTMA, PTPRD, ROBO2, RPL18, RPL19, RPL32, RPL37A, RPLP1, RPS17, RPS19, RPS25, RPS27A, SCD5, SCG2, SELENOW, SEPTIN7, SHISA4, SLC17A7, SLC24A2, SLC38A2, SON, SORL1, SPARCL1, SPOCK1, SPOCK2, SRP14, STMN1, SYT1, TMEM132A, TMEM50B, TMSB10, TMSB4X, TRA2B, TRIM2, TSPAN7, TUBA1B, TUBB4A, UBB, VGF, WBP2
Column: Table_3.XLSX-Neu-NRGN-I-Ensemble_id; Table_3.XLSX-Neu-NRGN-I-Symbol

Genes (90): AK5, ALDOA, APOE, ARPP19, ATP1B1, ATP6AP1, CAMK2N1, CANX, CCK, CD63, CFL1, CHRM3, CRIM1, CTSB, EEF2, EGR1, EIF1, ENC1, ENO1, FAU, FEZ1, FGF14, FMNL2, FRMD4A, FTL, FUT9, GABBR1, GPM6A, HNRNPK, HSPA1A, HSPA8, LAMP1, LAMTOR5, LRRC4C, LSAMP, MAP4K5, MBP, MT3, NICOL1, NLGN3, NPTXR, NRGN, NSMF, NUCLEOLIN, OGFRL1, PCDH17, PCDH7, PDE4B, PEBP1, PHACTR1, PLP1, PPIA, PRNP, PTGDS, PTMA, RPL11, RPL13, RPL28, RPL38, RPL41, RPL8, RPLP1, RPS20, RPS25, RPS27A, SCD5, SCG2, SCG3, SEPTIN7, SH3GL3, SLC17A7, SLC24A2, SORL1, SPARCL1, SPRED1, SRP14, STMN1, TENM1, TENM3, TMEM151A, TMSB4X, TOM1L2, TPT1, TSPAN7, TTYH1, TUBA1B, TUBB4A, UBB, UBE2H, VGF
Column: Table_3.XLSX-Neu-NRGN-II-Ensemble_id; Table_3.XLSX-Neu-NRGN-II-Symbol

Genes (529): AATF, ABCA2, ABCA8, ABHD6, ACER3, ACTB, ACTG1, ADAM10, ADARB2, ADIPOR2, AGAP1, AGPAT4, AGTPBP1, AK5, ALDOA, AMPD3, ANKIB1, ANKRD12, ANKRD28, ANLN, ANO4, APBB2, APLP1, APOD, ARHGAP21, ARHGAP23, ARID2, ARL17B, ASPA, ASPNAT, ATG4C, ATP10B, ATP1B1, ATP2B4, ATP8A1, B2M, B3GAT1, BACH2, BAZ2B, BIN1, BOK, BPTF, BTBD3, C10orf90, CACNA2D1, CALD1, CALN1, CAMK2N1, CAST, CBR1, CCDC200, CCK, CD55, CD9, CDH1, CDH19, CDH20, CDK18, CDK19, CDK5RAP2, CELF2, CERCAM, CFL1, CFTR, CHKA, CHN1, CHRDL1, CIRBP, CLDN11, CLDND1, CLK1, CLMN, CLSTN2, CNDP1, CNKSR3, CNP, CNTN2, CNTNAP4, COBL, COL18A1, COL4A5, CORO1C, CRADD, CREB5, CRYAB, CSMD1, CSRP1, CTNNA1, CTNNA3, CYP7B1, CYTH1, DAAM2, DAD1, DAZAP1, DCUN1D1, DDX5, DEPTOR, DICER1, DIP2B, DIPK2B, DLC1, DLG1, DLGAP1, DNAJB2, DNAJC6, DNM3, DOCK1, DOCK10, DOCK4, DOCK5, DOCK9, DONSON, DPF3, DPP10, DPP6, DPYD, DPYSL5, DSCAML1, DTNA, DUSP10, DUSP16, DYSF, EDF1, EEF1A1, EEIG1, EIF1, ELL2, ELOB, ELOVL5, EMC10, ENAH, ENC1, ENPP2, EPB41L2, EPN2, EPS15, ERBIN, ERMN, FA2H, FAM124A, FAM133B, FAM13C, FAU, FBXL7, FCHSD2, FEZ1, FGD4, FGFR2, FMNL2, FNBP1, FOS, FOXN2, FRMD4B, FRMD5, FRYL, FTL, FUS, FUT8, FUT9, GAB1, GAREM1, GJB1, GJC2, GLDN, GLUL, GNAO1, GPC5, GPM6A, GPM6B, GPR37, GPRC5B, GRAMD2B, GREB1L, GRIA4, GRID1, GRID2, GRIK2, GRIK4, GRM3, GSN, H3-3B, HAPLN2, HBS1L, HDAC9, HHIP, HIP1, HNRNPL, HSP90AA1, HSPA1A, HSPA1B, HSPA2, IKZF2, IL1RAPL1, INF2, INSIG1, INSR, INSYN2B, IQGAP1, ITPKB, ITPR2, JAM3, JUND, KANK1, KANSL1L, KAZN, KCNH8, KCNIP4, KCNJ10, KCNJ2, KCTD7, KCTD8, KIAA0930, KIF13A, KLF7, KLHL32, KLHL4, KMT2C, KNOP1, LAMP2, LANCL1, LDB3, LDLRAD4, LDLRAP1, LGALS1, LGALS3BP, LHFPL6, LIFR, LIMD1, LIPA, LPGAT1, LRP1B, LRP2, LRP6, LRRTM4, LSM7, MAG, MAL, MAML2, MAN2A1, MANBA, MAP4, MAP4K4, MAP4K5, MAP7, MARCHF8, MARCKSL1, MBNL1, MBNL2, MBP, MCAM, MDGA2, MEF2C, MGAT5, MITF, MOB3B, MOBP, MOG, MSI2, MT3, MTUS1, MVB12B, MXI1, MYO1D, MYO1E, MYRF, NAALADL2, NASP, NAV2, NCAM2, NCBP3, NCKAP5, NCOA2, NCOR2, NDRG1, NDRG2, NFIB, NFIX, NFKB1, NHLRC3, NICOL1, NKAIN2, NLGN1, NPAS3, NPC1, NRG3, NRXN1, NRXN3, NTM, OLIG1, OPALIN, OPCML, PAQR8, PARD3B, PARP6, PCDH7, PCDH9, PCSK6, PDE1A, PDE1C, PDE6B, PDE8A, PEAK1, PEBP1, PEX5L, PHACTR1, PHACTR4, PHYHIPL, PICALM, PIEZO2, PIGU, PIP4K2A, PKP4, PLA2G4C, PLAAT3, PLCL1, PLCXD1, PLD5, PLEKHB1, PLEKHH1, PLLP, PLP1, PLPP1, PLS3, PLXDC2, PMP22, POLR2L, PPIA, PPP1R14A, PPP1R16B, PPP2R2A, PPP2R2B, PPP2R3A, PRDX1, PREX1, PREX2, PRNP, PRUNE2, PSAP, PSD3, PSEN1, PSME4, PTBP2, PTGDS, PTGES3, PTMA, PTN, PTPRD, PTPRF, PTPRG, PTPRK, PUF60, PXK, RAB12, RABAC1, RAD51B, RANBP17, RASGRF2, RBFOX1, REV3L, RFTN2, RGCC, RHOBTB1, RNASE1, RNF130, RNF144A, RNF217, RNF220, RNH1, ROBO1, ROR1, RPL10, RPL13, RPL18, RPL28, RPL31, RPL37A, RPL8, RPLP1, RPLP2, RPS12, RPS15, RPS19, RPS2, RPS28, RPS8, S100B, SAMD4B, SASH1, SCARB2, SCD, SCD5, SCML1, SEC14L5, SELENOP, SELENOW, SEM1, SEMA3C, SEMA4D, SEMA6A, SEPTIN7, SERF2, SERINC5, SGCZ, SGK1, SGMS1, SGTA, SH3D19, SH3GLB2, SH3PXD2B, SH3TC2, SHTN1, SIK3, SIRT2, SLAIN1, SLC12A2, SLC1A2, SLC22A15, SLC22A23, SLC24A2, SLC27A1, SLC35D2, SLC39A11, SLC44A1, SLC5A11, SLC8A1, SLCO1A2, SLCO3A1, SLF2, SMOC1, SMURF1, SNCG, SNTG1, SNX19, SNX29, SORCS2, SORT1, SPARCL1, SPATA6, SPOCK1, SPOCK3, SPP1, SPRED1, SRCIN1, SREBF1, SREBF2, SRGAP1, SRP14, SRRM1, SST, ST18, ST3GAL4, ST6GALNAC3, STARD13, STMN1, STMN4, STRN, STXBP6, SUMF1, SVEP1, SYNJ2, TBC1D12, TCF12, TCP11L2, TECPR2, TENM3, TF, TIAM1, TJP1, TLE4, TMC7, TMEM144, TMEM151A, TMEM165, TMEM235, TMEM59, TMSB10, TMSB4X, TMTC2, TMTC4, TNIK, TP53TG5, TPPP, TRA2A, TRAPPC10, TRIM2, TRPC4AP, TSC22D4, TTLL7, TTYH1, TTYH2, TUBA1A, TUBA1B, TUBB2A, TULP4, UBB, UBC, UBE4A, UGT8, UNC5B, UNC5C, UPF2, USP39, USP40, USP54, UTY, VRK2, VWA1, WBP2, WDFY2, WDR20, WWOX, WWP1, YTHDC1, ZBTB20, ZDHHC20, ZEB2, ZFYVE16, ZIC1, ZKSCAN1, ZNF146, ZNF189, ZNF365, ZNF438, ZNF518A, ZNF536, ZNF565, ZNF608, ZNF652, ZNF708
Column: Table_3.XLSX-Oligodendrocytes-Ensemble_id

Genes (531): AATF, ABCA2, ABCA8, ABHD6, ACER3, ACTB, ACTG1, ADAM10, ADARB2, ADIPOR2, AGAP1, AGPAT4, AGTPBP1, AK5, ALDOA, AMPD3, ANKIB1, ANKRD12, ANKRD28, ANLN, ANO4, APBB2, APLP1, APOD, ARHGAP21, ARHGAP23, ARID2, ARL17B, ASPA, ASPNAT, ATG4C, ATP10B, ATP1B1, ATP2B4, ATP8A1, B2M, B3GAT1, BACH2, BAZ2B, BIN1, BOK, BPTF, BTBD3, C10orf90, CACNA2D1, CALD1, CALN1, CAMK2N1, CAST, CBR1, CCDC200, CCK, CD55, CD9, CDH1, CDH19, CDH20, CDK18, CDK19, CDK5RAP2, CELF2, CERCAM, CFL1, CFTR, CHKA, CHN1, CHN2, CHRDL1, CIRBP, CLDN11, CLDND1, CLK1, CLMN, CLSTN2, CNDP1, CNKSR3, CNP, CNTN2, CNTNAP4, COBL, COL18A1, COL4A5, CORO1C, CRADD, CREB5, CRYAB, CSMD1, CSRP1, CTNNA1, CTNNA3, CYP7B1, CYTH1, DAAM2, DAD1, DAZAP1, DCUN1D1, DDX5, DEPTOR, DICER1, DIP2B, DIPK2B, DLC1, DLG1, DLGAP1, DNAJB2, DNAJC6, DNM3, DOCK1, DOCK10, DOCK4, DOCK5, DOCK9, DONSON, DPF3, DPP10, DPP6, DPYD, DPYSL5, DSCAML1, DTNA, DUSP10, DUSP16, DYSF, EDF1, EEF1A1, EEIG1, EIF1, ELL2, ELOB, ELOVL5, EMC10, ENAH, ENC1, ENPP2, EPB41L2, EPN2, EPS15, ERBIN, ERMN, FA2H, FAM124A, FAM133B, FAM13C, FAU, FBXL7, FCHSD2, FEZ1, FGD4, FGFR2, FMNL2, FNBP1, FOS, FOXN2, FRMD4B, FRMD5, FRYL, FTL, FUS, FUT8, FUT9, GAB1, GAREM1, GJB1, GJC2, GLDN, GLUL, GNAO1, GPC5, GPM6A, GPM6B, GPR37, GPR75-ASB3, GPRC5B, GRAMD2B, GREB1L, GRIA4, GRID1, GRID2, GRIK2, GRIK4, GRM3, GSN, H3-3B, HAPLN2, HBS1L, HDAC9, HHIP, HIP1, HNRNPL, HSP90AA1, HSPA1A, HSPA1B, HSPA2, IKZF2, IL1RAPL1, INF2, INSIG1, INSR, INSYN2B, IQGAP1, ITPKB, ITPR2, JAM3, JUND, KANK1, KANSL1L, KAZN, KCNH8, KCNIP4, KCNJ10, KCNJ2, KCTD7, KCTD8, KIAA0930, KIF13A, KLF7, KLHL32, KLHL4, KMT2C, KNOP1, LAMP2, LANCL1, LDB3, LDLRAD4, LDLRAP1, LGALS1, LGALS3BP, LHFPL6, LIFR, LIMD1, LIPA, LPGAT1, LRP1B, LRP2, LRP6, LRRTM4, LSM7, MAG, MAL, MAML2, MAN2A1, MANBA, MAP4, MAP4K4, MAP4K5, MAP7, MARCHF8, MARCKSL1, MBNL1, MBNL2, MBP, MCAM, MDGA2, MEF2C, MGAT5, MITF, MOB3B, MOBP, MOG, MSI2, MT3, MTUS1, MVB12B, MXI1, MYO1D, MYO1E, MYRF, NAALADL2, NASP, NAV2, NCAM2, NCBP3, NCKAP5, NCOA2, NCOR2, NDRG1, NDRG2, NFIB, NFIX, NFKB1, NHLRC3, NICOL1, NKAIN2, NLGN1, NPAS3, NPC1, NRG3, NRXN1, NRXN3, NTM, OLIG1, OPALIN, OPCML, PALM2AKAP2, PAQR8, PARD3B, PARP6, PCDH7, PCDH9, PCSK6, PDE1A, PDE1C, PDE6B, PDE8A, PEAK1, PEBP1, PEX5L, PHACTR1, PHACTR4, PHYHIPL, PICALM, PIEZO2, PIGU, PIP4K2A, PKP4, PLA2G4C, PLAAT3, PLCL1, PLCXD1, PLD5, PLEKHB1, PLEKHH1, PLLP, PLP1, PLPP1, PLS3, PLXDC2, PMP22, POLR2L, PPIA, PPP1R14A, PPP1R16B, PPP2R2A, PPP2R2B, PPP2R3A, PRDX1, PREX1, PREX2, PRNP, PRUNE2, PSAP, PSD3, PSEN1, PSME4, PTBP2, PTGDS, PTGES3, PTMA, PTN, PTPRD, PTPRF, PTPRG, PTPRK, PUF60, PXK, RAB12, RABAC1, RAD51B, RANBP17, RASGRF2, RBFOX1, REV3L, RFTN2, RGCC, RHOBTB1, RNASE1, RNF130, RNF144A, RNF217, RNF220, RNH1, ROBO1, ROR1, RPL10, RPL13, RPL18, RPL28, RPL31, RPL37A, RPL8, RPLP1, RPLP2, RPS12, RPS15, RPS19, RPS2, RPS28, RPS8, S100B, SAMD4B, SASH1, SCARB2, SCD, SCD5, SCML1, SEC14L5, SELENOP, SELENOW, SEMA3C, SEMA4D, SEMA6A, SEPTIN7, SERF2, SERINC5, SGCZ, SGK1, SGMS1, SGTA, SH3D19, SH3GLB2, SH3PXD2B, SH3TC2, SHTN1, SIK3, SIRT2, SLAIN1, SLC12A2, SLC1A2, SLC22A15, SLC22A23, SLC24A2, SLC27A1, SLC35D2, SLC39A11, SLC44A1, SLC5A11, SLC8A1, SLCO1A2, SLCO3A1, SLF2, SMOC1, SMURF1, SNCG, SNTG1, SNX19, SNX29, SORCS2, SORT1, SPARCL1, SPATA6, SPOCK1, SPOCK3, SPP1, SPRED1, SRCIN1, SREBF1, SREBF2, SRGAP1, SRP14, SRRM1, SST, ST18, ST3GAL4, ST6GALNAC3, STARD13, STMN1, STMN4, STRN, STXBP6, SUMF1, SVEP1, SYNJ2, TBC1D12, TCF12, TCP11L2, TECPR2, TENM3, TF, TIAM1, TJP1, TLE4, TMC7, TMEM144, TMEM151A, TMEM165, TMEM235, TMEM59, TMSB10, TMSB4X, TMTC2, TMTC4, TNIK, TP53TG5, TPPP, TRA2A, TRAPPC10, TRIM2, TRPC4AP, TSC22D4, TTLL7, TTYH1, TTYH2, TUBA1A, TUBA1B, TUBB2A, TULP4, UBB, UBC, UBE4A, UGT8, UNC5B, UNC5C, UPF2, USP39, USP40, USP54, UTY, VRK2, VWA1, WBP2, WDFY2, WDR20, WWOX, WWP1, YTHDC1, ZBTB20, ZDHHC20, ZEB2, ZFYVE16, ZIC1, ZKSCAN1, ZNF146, ZNF189, ZNF365, ZNF438, ZNF518A, ZNF536, ZNF565, ZNF608, ZNF652, ZNF708
Column: Table_3.XLSX-Oligodendrocytes-Symbol

Genes (799): ABCA1, ABHD2, ABL1, ABLIM1, ACER3, ACIN1, ACOT11, ACSL3, ACTB, ACTG1, ADAM12, ADAMTS17, ADARB2, ADCY8, ADD3, ADGRB1, ADGRG1, AFDN, AGAP1, AGMO, AGPAT4, AK5, AKAP12, AKAP13, AKT2, ALCAM, ALDOA, AMFR, AMZ1, ANKAR, ANKRD28, ANO4, ANTXR1, APBB2, APC, APCDD1, APLP1, APOD, APOE, APPL2, ARHGAP31, ARHGAP5, ARID1A, ARIH2, ARL17B, ARL5A, ARMH4, ARPP19, ASIC1, ASIC2, ASIC4, ASPH, ASTN2, ATF4, ATG10, ATP10B, ATP1A2, ATP1B1, ATP1B2, ATP6AP1, ATP6V0E1, ATRNL1, B2M, B3GAT1, BAALC, BAG3, BAZ2B, BBS9, BCAN, BCAS1, BCAS2, BCHE, BMPR1A, BRINP3, BSG, BTBD3, BTBD7, C10orf90, C19orf53, C1orf21, C5orf15, C6orf62, CA10, CACNA2D1, CACNG4, CADM1, CALCRL, CALD1, CALN1, CALR, CAMK2D, CAMK2N1, CANX, CASK, CAST, CCDC200, CCK, CCNL1, CCNY, CD63, CD9, CDH10, CDH12, CDH13, CDH20, CDIN1, CDK19, CDK6, CELF2, CFL1, CFTR, CHD1, CHIC2, CHN1, CHST11, CIRBP, CKB, CLCN5, CLIP2, CLSTN2, CLU, CNP, CNTN4, CNTNAP2, COBL, COL11A1, COL16A1, COL20A1, COL4A3, COL4A4, COL9A1, COL9A2, COL9A3, COLGALT2, CORO1C, CPE, CPEB2, CPM, CRACD, CRADD, CRB1, CREB5, CRYAB, CSGALNACT1, CSMD1, CSMD3, CSPG4, CSPG5, CST3, CTNNA1, CTNNA2, CTNNA3, CTSB, CTTNBP2, CTXND1, CUTA, CUX1, CXXC4, CXXC5, CYP7B1, DAB1, DCC, DCUN1D1, DDX18, DDX5, DENND2A, DENND4C, DENND5A, DGCR2, DGKG, DIAPH2, DIP2B, DISC1, DLC1, DLG1, DLGAP1, DNAH11, DNAJA4, DNAJB1, DNAJB11, DNAJB6, DNAJC6, DNER, DNM3, DOCK1, DOCK10, DOCK4, DOCK5, DOK5, DPP10, DPP6, DPYD, DSCAM, DSCAML1, DSEL, DTNA, DUSP16, EDF1, EDIL3, EGFR, EGLN3, EGR1, EIF1, EIF2S2, ELF2, ELOVL5, EMID1, EML2, ENC1, ENOSF1, EPAS1, EPB41L2, EPC1, EPHA6, EPHB1, EPM2A, EPN2, ERBB4, ESRRG, ETV1, EYA2, FAM110B, FAM133B, FAM13C, FARP2, FAT3, FBLN2, FBXL7, FCHSD2, FGF12, FGF13, FGFR1, FIGN, FKBP4, FMNL2, FMNL3, FNDC3B, FOS, FOSB, FOXN2, FOXN3, FRMD4A, FRMD4B, FRMD5, FRS2, FTL, FUS, FUT8, FUT9, FYN, GAB1, GABRB1, GAD1, GADD45B, GALNT10, GALNT13, GALR1, GANAB, GARRE1, GBE1, GHR, GJA1, GLCCI1, GNA12, GNAS, GNG7, GPBP1, GPC5, GPC6, GPM6A, GPM6B, GPNMB, GPR107, GPR17, GPR37L1, GPSM2, GRID1, GRID2, GRIK1, GRIK2, GRIK3, GRM3, GRM7, GRM8, GSN, GSTP1, H3-3B, HDAC9, HEPACAM, HES5, HIF1A, HIF3A, HIP1, HIP1R, HLA-A, HLA-C, HMGCS1, HMGN3, HNRNPA2B1, HNRNPD, HNRNPM, HS6ST3, HSD17B12, HSP90AA1, HSPA1A, HSPA1B, HSPA8, HSPB1, HSPH1, HTRA1, ICE2, IFI44, IGSF11, IKZF2, IL1RAP, IL1RAPL1, IL6ST, INSR, INTS6L, INTU, ISG15, ITGA8, ITGB1, ITM2B, ITM2C, ITPA, ITPR2, JARID2, JUN, KANK1, KANSL1L, KAT2B, KAZN, KCNAB1, KCNC2, KCND2, KCNH8, KCNIP4, KCNJ10, KCNQ1, KCNQ5, KCNT2, KCTD8, KHDRBS3, KIAA1217, KIAA1958, KIDINS220, KIF13A, KIF26B, KIF2A, KIF5B, KIRREL3, KIZ, KLF12, KLHL1, KLHL4, KMT2C, KRCC1, KSR1, LANCL1, LCORL, LDLRAD3, LDLRAD4, LGALS1, LGR4, LHFPL3, LIFR, LIMA1, LPGAT1, LRIG2, LRMDA, LRP1, LRP6, LRRC3B, LRRN1, LTBP3, LUZP2, MAF, MAML2, MAMLD1, MAP4K4, MAP7, MARCKS, MARCKSL1, MATN2, MBNL2, MBP, MDGA2, MEF2C, MEGF10, MEGF11, MEGF9, MEIS1, MEIS2, MFAP3L, MGAT5, MGLL, MITF, MMD2, MMP16, MPPED2, MPZL1, MSI2, MSMO1, MT2A, MT3, MTCL2, MTSS1, MTSS2, MVB12B, MYLK, MYO15B, MYRFL, NAALADL2, NAMPT, NAV1, NAV2, NBPF12, NCAM2, NCKAP5, NCOA2, NELL1, NEO1, NFIA, NFIX, NHSL1, NICOL1, NKAIN3, NKAIN4, NKX2-2, NLGN1, NLGN2, NLGN4X, NLGN4Y, NOVA1, NPAS3, NPTXR, NR4A1, NR4A3, NR6A1, NRG1, NRG3, NRGN, NRXN1, NRXN3, NSMCE2, NTM, NTN4, NTNG1, NUP160, NUP42, NXPH1, OLFM2, OLIG1, OMG, OPHN1, OSBPL9, P2RX7, P4HA1, PALLD, PARD3, PARD3B, PARP14, PBRM1, PBX3, PCBP2, PCDH11X, PCDH11Y, PCDH17, PCDH7, PCDH9, PCP4, PCSK5, PDE3A, PDE3B, PDE4B, PDE8A, PDGFC, PDZD2, PEAK1, PEBP1, PELI1, PELI2, PER3, PEX5L, PHACTR1, PHACTR3, PHLDA1, PHLPP1, PHYHIPL, PHYKPL, PID1, PIGN, PIK3C2A, PIP4K2A, PITPNC1, PKD2, PKP4, PLA2G4C, PLAT, PLCE1, PLCL1, PLEKHH2, PLLP, PLOD2, PLP1, PLPP1, PLPP3, PLPPR1, PLXDC2, PMP2, POGZ, POLK, POU6F2, PPFIA1, PPIA, PPIB, PPP1R16B, PPP2R2A, PPP2R2B, PPP4R3B, PREX2, PRKCA, PRNP, PROX1, PRPF38B, PRSS48, PRTG, PSAP, PSD3, PTGDS, PTGES3, PTMA, PTN, PTOV1, PTPRD, PTPRG, PTPRJ, PTPRK, PTPRM, PTPRZ1, PWWP3A, PXK, PYGB, QKI, RAB31, RAB3IP, RABAC1, RACK1, RALYL, RAMP1, RARRES2, RBFOX1, RBMS3, RBMX, REEP3, REV3L, RFTN2, RFX3, RGS6, RICTOR, RIN2, RNF130, RNF144A, RNF220, ROBO2, RORA, RPL10, RPL13, RPL13A, RPL18, RPL31, RPL32, RPL35, RPL36, RPL37A, RPL8, RPLP2, RPS12, RPS15, RPS19, RPS24, RPS29, RPS4X, RPS6, RPS6KA2, RPS8, RSRC1, RTL8A, RXRA, SAMD4A, SASH1, SCARB1, SCARB2, SCG3, SCLT1, SCN1A, SCRG1, SDC3, SELENOW, SEM1, SEMA5A, SEMA6D, SENP7, SEPTIN10, SEPTIN7, SERF2, SERINC5, SETD7, SEZ6L, SFSWAP, SGCD, SGCZ, SGK1, SGMS1, SH3D19, SHC2, SHISA6, SIK3, SIPA1L2, SIPA1L3, SIRT2, SKA2, SLC10A7, SLC12A9, SLC17A7, SLC1A2, SLC1A3, SLC20A2, SLC24A2, SLC24A3, SLC35F1, SLC44A1, SLC6A1, SLC8A1, SLC9A9, SLTM, SLX4IP, SMOC1, SNAP23, SNCAIP, SNCG, SNTG1, SNX1, SNX24, SON, SORBS1, SORCS1, SORCS3, SOX10, SOX5, SOX6, SOX8, SOX9, SPARCL1, SPART, SPATA6, SPG11, SPOCK1, SPOCK2, SPOCK3, SQSTM1, SREBF2, SRGAP1, SRI, SRP14, SRP54, SRRM1, SRRM2, SRSF2, SS18, SSPN, SST, ST3GAL6, ST6GAL1, ST8SIA1, STK3, STK32A, STMN1, STMN4, STXBP3, SUCO, SULF2, SUMF1, SYAP1, SYT1, SYT11, SYTL4, TAB2, TAFA1, TANC1, TAOK3, TCEAL4, TCF12, TCF7L2, TDRD3, TEAD1, TECPR2, TENM2, TENM3, TENT5A, TF, TGFA, THSD7A, TIMM23B, TJP1, TLE4, TLL1, TMBIM6, TMEM132C, TMEM135, TMEM163, TMEM164, TMEM38B, TMSB10, TMSB4X, TNIK, TNK2, TNR, TNS3, TOX, TRA2A, TRA2B, TRAM1, TRIB2, TRMT13, TRPM3, TSC22D4, TSHZ2, TSPAN7, TTC28, TTLL7, TUBA1A, TUBA1B, TUBB2A, TUBB4A, TXNIP, U2SURP, UBA1, UBB, UBC, UBE2H, UGDH, UNC13C, UNC5C, UPF3B, USP3, USP32, USP39, USP40, USP53, USP54, USP6NL, USPL1, UST, UTY, VAV3, VCAN, VEGFA, VSTM2B, VWC2, WASF2, WDFY2, WDR11, WDR41, WDR6, WIPF1, WLS, WWOX, WWP2, XKR4, XYLT1, YWHAE, ZBTB20, ZCCHC24, ZEB1, ZEB2, ZFHX3, ZFP36L1, ZFPM2, ZFYVE16, ZHX2, ZHX3, ZMAT3, ZNF208, ZNF254, ZNF365, ZNF428, ZNF518A, ZNF532, ZNF536, ZNF565, ZNF608, ZNF644, ZNF708, ZNF718, ZNF804B, ZNF83, ZSWIM6
Column: Table_3.XLSX-OPC-Ensemble_id

Genes (797): ABCA1, ABHD2, ABL1, ABLIM1, ACER3, ACIN1, ACOT11, ACSL3, ACTB, ACTG1, ADAM12, ADAMTS17, ADARB2, ADCY8, ADD3, ADGRB1, ADGRG1, AFDN, AGAP1, AGMO, AGPAT4, AK5, AKAP12, AKAP13, AKT2, ALCAM, ALDOA, AMFR, AMZ1, ANKAR, ANKRD28, ANO4, ANTXR1, APBB2, APC, APCDD1, APLP1, APOD, APOE, APPL2, ARHGAP31, ARHGAP5, ARID1A, ARIH2, ARL17B, ARL5A, ARMH4, ARPP19, ASIC1, ASIC2, ASIC4, ASPH, ASTN2, ATF4, ATG10, ATP10B, ATP1A2, ATP1B1, ATP1B2, ATP6AP1, ATP6V0E1, ATRNL1, B2M, B3GAT1, BAALC, BAG3, BAZ2B, BBS9, BCAN, BCAS1, BCAS2, BCHE, BMPR1A, BRINP3, BSG, BTBD3, BTBD7, C10orf90, C19orf53, C1orf21, C5orf15, C6orf62, CA10, CACNA2D1, CACNG4, CADM1, CALCRL, CALD1, CALN1, CALR, CAMK2D, CAMK2N1, CANX, CASK, CAST, CCDC200, CCK, CCNL1, CCNY, CD63, CD9, CDH10, CDH12, CDH13, CDH20, CDIN1, CDK19, CDK6, CELF2, CFL1, CFTR, CHD1, CHIC2, CHN1, CHST11, CIRBP, CKB, CLCN5, CLIP2, CLSTN2, CLU, CNP, CNTN4, CNTNAP2, COBL, COL11A1, COL16A1, COL20A1, COL4A3, COL4A4, COL9A1, COL9A2, COL9A3, COLGALT2, CORO1C, CPE, CPEB2, CPM, CRACD, CRADD, CRB1, CREB5, CRYAB, CSGALNACT1, CSMD1, CSMD3, CSPG4, CSPG5, CST3, CTNNA1, CTNNA2, CTNNA3, CTSB, CTTNBP2, CTXND1, CUTA, CUX1, CXXC4, CXXC5, CYP7B1, DAB1, DCC, DCUN1D1, DDX18, DDX5, DENND2A, DENND4C, DENND5A, DGCR2, DGKG, DIAPH2, DIP2B, DISC1, DLC1, DLG1, DLGAP1, DNAH11, DNAJA4, DNAJB1, DNAJB11, DNAJB6, DNAJC6, DNER, DNM3, DOCK1, DOCK10, DOCK4, DOCK5, DOK5, DPP10, DPP6, DPYD, DSCAM, DSCAML1, DSEL, DTNA, DUSP16, EDF1, EDIL3, EGFR, EGLN3, EGR1, EIF1, EIF2S2, ELF2, ELOVL5, EMID1, EML2, ENC1, ENOSF1, EPAS1, EPB41L2, EPC1, EPHA6, EPHB1, EPM2A, EPN2, ERBB4, ESRRG, ETV1, EYA2, FAM110B, FAM133B, FAM13C, FARP2, FAT3, FBLN2, FBXL7, FCHSD2, FGF12, FGF13, FGFR1, FIGN, FKBP4, FMNL2, FMNL3, FNDC3B, FOS, FOSB, FOXN2, FOXN3, FRMD4A, FRMD4B, FRMD5, FRS2, FTL, FUS, FUT8, FUT9, FYN, GAB1, GABRB1, GAD1, GADD45B, GALNT10, GALNT13, GALR1, GANAB, GARRE1, GBE1, GHR, GJA1, GLCCI1, GNA12, GNAS, GNG7, GPBP1, GPC5, GPC6, GPM6A, GPM6B, GPNMB, GPR107, GPR17, GPR37L1, GPR75-ASB3, GPSM2, GRID1, GRID2, GRIK1, GRIK2, GRIK3, GRM3, GRM7, GRM8, GSN, GSTP1, H3-3B, HDAC9, HEPACAM, HES5, HIF1A, HIF3A, HIP1, HIP1R, HLA-A, HLA-C, HMGCS1, HMGN3, HNRNPA2B1, HNRNPD, HNRNPM, HS6ST3, HSD17B12, HSP90AA1, HSPA1A, HSPA1B, HSPA8, HSPB1, HSPH1, HTRA1, ICE2, IFI44, IGSF11, IKZF2, IL1RAP, IL1RAPL1, IL6ST, INSR, INTS6L, INTU, ISG15, ITGA8, ITGB1, ITM2B, ITM2C, ITPA, ITPR2, JARID2, JUN, KANK1, KANSL1L, KAT2B, KAZN, KCNAB1, KCNC2, KCND2, KCNH8, KCNIP4, KCNJ10, KCNQ1, KCNQ5, KCNT2, KCTD8, KHDRBS3, KIAA1217, KIAA1958, KIDINS220, KIF13A, KIF26B, KIF2A, KIF5B, KIRREL3, KIZ, KLF12, KLHL1, KLHL4, KMT2C, KRCC1, KSR1, LANCL1, LCORL, LDLRAD3, LDLRAD4, LGALS1, LGR4, LHFPL3, LIFR, LIMA1, LPGAT1, LRIG2, LRMDA, LRP1, LRP6, LRRC3B, LRRN1, LTBP3, LUZP2, MAF, MAML2, MAMLD1, MAP4K4, MAP7, MARCKS, MARCKSL1, MATN2, MBNL2, MBP, MDGA2, MEF2C, MEGF10, MEGF11, MEGF9, MEIS1, MEIS2, MFAP3L, MGAT5, MGLL, MITF, MMD2, MMP16, MPPED2, MPZL1, MSI2, MSMO1, MT2A, MT3, MTCL2, MTSS1, MTSS2, MVB12B, MYLK, MYO15B, MYRFL, NAALADL2, NAMPT, NAV1, NAV2, NBPF12, NCAM2, NCKAP5, NCOA2, NELL1, NEO1, NFIA, NFIX, NHSL1, NICOL1, NKAIN3, NKAIN4, NKX2-2, NLGN1, NLGN2, NLGN4X, NLGN4Y, NOVA1, NPAS3, NPTXR, NR4A1, NR4A3, NR6A1, NRG1, NRG3, NRGN, NRXN1, NRXN3, NSMCE2, NTM, NTN4, NTNG1, NUP160, NUP42, NXPH1, OLFM2, OLIG1, OMG, OPHN1, OSBPL9, P2RX7, P4HA1, PALLD, PARD3, PARD3B, PARP14, PBRM1, PBX3, PCBP2, PCDH11X, PCDH11Y, PCDH17, PCDH7, PCDH9, PCP4, PCSK5, PDE3A, PDE3B, PDE4B, PDE8A, PDGFC, PDZD2, PEAK1, PEBP1, PELI1, PELI2, PER3, PEX5L, PHACTR1, PHACTR3, PHLDA1, PHLPP1, PHYHIPL, PHYKPL, PID1, PIGN, PIK3C2A, PIP4K2A, PITPNC1, PKD2, PKP4, PLA2G4C, PLAT, PLCE1, PLCL1, PLEKHH2, PLLP, PLOD2, PLP1, PLPP1, PLPP3, PLXDC2, PMP2, POGZ, POLK, POU6F2, PPFIA1, PPIA, PPIB, PPP1R16B, PPP2R2A, PPP2R2B, PPP4R3B, PREX2, PRKCA, PRNP, PROX1, PRPF38B, PRSS48, PRTG, PSAP, PSD3, PTGDS, PTGES3, PTMA, PTN, PTOV1, PTPRD, PTPRG, PTPRJ, PTPRK, PTPRM, PTPRZ1, PXK, PYGB, QKI, RAB31, RAB3IP, RABAC1, RACK1, RALYL, RAMP1, RARRES2, RBFOX1, RBMS3, RBMX, REEP3, REV3L, RFTN2, RFX3, RGS6, RICTOR, RIN2, RNF130, RNF144A, RNF220, ROBO2, RORA, RPL10, RPL13, RPL13A, RPL18, RPL31, RPL32, RPL35, RPL36, RPL37A, RPL8, RPLP2, RPS12, RPS15, RPS19, RPS24, RPS29, RPS4X, RPS6, RPS6KA2, RPS8, RSRC1, RTL8A, RXRA, SAMD4A, SASH1, SCARB1, SCARB2, SCG3, SCLT1, SCN1A, SCRG1, SDC3, SELENOW, SEMA5A, SEMA6D, SENP7, SEPTIN10, SEPTIN7, SERF2, SERINC5, SETD7, SEZ6L, SFSWAP, SGCD, SGCZ, SGK1, SGMS1, SH3D19, SHC2, SHISA6, SIK3, SIPA1L2, SIPA1L3, SIRT2, SKA2, SLC10A7, SLC12A9, SLC17A7, SLC1A2, SLC1A3, SLC20A2, SLC24A2, SLC24A3, SLC35F1, SLC44A1, SLC6A1, SLC8A1, SLC9A9, SLTM, SLX4IP, SMOC1, SNAP23, SNCAIP, SNCG, SNTG1, SNX1, SNX24, SON, SORBS1, SORCS1, SORCS3, SOX10, SOX5, SOX6, SOX8, SOX9, SPARCL1, SPART, SPATA6, SPG11, SPOCK1, SPOCK2, SPOCK3, SQSTM1, SREBF2, SRGAP1, SRI, SRP14, SRP54, SRRM1, SRRM2, SRSF2, SS18, SSPN, SST, ST3GAL6, ST6GAL1, ST8SIA1, STK3, STK32A, STMN1, STMN4, STXBP3, SUCO, SULF2, SUMF1, SYAP1, SYT1, SYT11, SYTL4, TAB2, TAFA1, TANC1, TAOK3, TCEAL4, TCF12, TCF7L2, TDRD3, TEAD1, TECPR2, TENM2, TENM3, TENT5A, TF, TGFA, THSD7A, TIMM23B, TJP1, TLE4, TLL1, TMBIM6, TMEM132C, TMEM135, TMEM163, TMEM164, TMEM38B, TMSB10, TMSB4X, TNIK, TNK2, TNR, TNS3, TOX, TRA2A, TRA2B, TRAM1, TRIB2, TRMT13, TRPM3, TSC22D4, TSHZ2, TSPAN7, TTC28, TTLL7, TUBA1A, TUBA1B, TUBB2A, TUBB4A, TXNIP, U2SURP, UBA1, UBB, UBC, UBE2H, UGDH, UNC13C, UNC5C, UPF3B, USP3, USP32, USP39, USP40, USP53, USP54, USP6NL, USPL1, UST, UTY, VAV3, VCAN, VEGFA, VSTM2B, VWC2, WASF2, WDFY2, WDR11, WDR41, WDR6, WIPF1, WLS, WWOX, WWP2, XKR4, XYLT1, YWHAE, ZBTB20, ZCCHC24, ZEB1, ZEB2, ZFHX3, ZFP36L1, ZFPM2, ZFYVE16, ZHX2, ZHX3, ZMAT3, ZNF208, ZNF254, ZNF365, ZNF428, ZNF518A, ZNF532, ZNF536, ZNF565, ZNF608, ZNF644, ZNF708, ZNF718, ZNF804B, ZNF83, ZSWIM6
Column: Table_3.XLSX-OPC-Symbol

Paper: PMC7844401 (part 7 of 7)
